Paper: PMC5691693
Gene lists read by software from the paper's tables and supplementary files (Rummagene). Names were converted to human gene symbols, whatever the organism studied; row order is not kept.

Column: nutrients-09-01076.nxml--Gene_Symbol
Caption: acids synthesis pathway have been interrogated in CRC for precision nutrition uses (summarized in **Table 2**)  Associations between polymorphisms in lipid-metabolism-related genes and colorectal cancerHPGDPLA2G6TRPV3PTGER2LIPCACSL1
Genes (6): ACSL1 PTGER2 TRPV3 PLA2G6 HPGD LIPC
